Paper: PMC4046790
Gene lists read by software from the paper's tables and supplementary files (Rummagene). Names were converted to human gene symbols, whatever the organism studied; row order is not kept.

Column: 12864_2013_5514_MOESM5_ESM.xlsx-Sheet1-gene1
Caption: the gene fusion landscape of GBM beyond our cohort. The TCGA transcriptome data are 7**5**  Additional file 5: Is a table listing curated fusion set for the TCGA cohort. (XLSX 27 KB)
Genes (137): CTDSP2, GATAD2B, RMI1, SSR1, LNX1, RAI1, CARD8, NAA15, ADAMTS17, MPHOSPH9, HOPX, NAA30, SLC16A7, NUCKS1, PRKAR2A, ADAM17, ZFAND3, GNB3, AGAP2, ZNF544, ZFP37, MGAT1, PRKN, HIBADH, VOPP1, DGKD, APC, EBF4, MED4, LIFR, CEP85L, CRCP, PUM2, DCTD, R3HDM2, FKBP8, BCAN, CHIC2, PPM1H, PIGG, OS9, CRACD, CNN3, HSP90AB1, RBMS2, VAV2, PDZRN4, AKAP6, GIGYF2, ST7, KIF1B, ZEB2, ADGRB2, KDM2B, RYR3, DNAH8, SP4, RHOJ, SMIM13, XRN1, CHD7, TSFM, MTOR, HMGA2, ZNF610, RAMP1, ATP11B, MEGF8, LHPP, IQGAP1, AFAP1, FREM2, COA1, ICE2, FRS2, NFX1, ARID1A, DIP2B, RIPK1, TAF1B, ATP23, TMEM120B, NBPF3, MEIS2, UBXN7, RAB9A, AGAP3, FGFR3, WDR62, SRRT, TMTC3, USP15, BMPR1A, CLEC16A, SLIT1, NLGN1, TBC1D14, SETD1B, VASN, TTLL5, SEC61G, HOXC9, WDR59, NFIA, MRPS17, SMURF1, TIGAR, LANCL2, ZNF550, LSAMP, MRPL50, THRA, SPRED2, PHF3, YEATS4, PATL1, YEATS2, EGFR, XXYLT1, SRP68, EIF4H, EML4, SRCAP, TMED4, TET1, JADE1, RBFOX2, SPRING1, ARIH2, NFASC, PLEKHG1, LUC7L, OTUD7A, GALNT17, WDR20, ZNF557, NUP107

Column: 12864_2013_5514_MOESM5_ESM.xlsx-Sheet1-gene2
Caption: the gene fusion landscape of GBM beyond our cohort. The TCGA transcriptome data are 7**5**  Additional file 5: Is a table listing curated fusion set for the TCGA cohort. (XLSX 27 KB)
Genes (125): PIP4K2C, LIPA, PM20D1, RALA, CAMP, FMNL2, LGALS2, SUGCT, EYS, G2E3, PPM1H, PDCL2, TNFSF18, TSPAN9, HECW1, ERP44, YWHAQ, SPMIP6, CXCL17, DTX3, TOX, LPAR1, USP46, SEPTIN14, ASCC3, PSPH, RNLS, MYG1, SPINK2, ECEL1, RAP1B, RNFT2, KIF5A, BEND5, PPP1R7, ATP23, EGLN3, PPP1R9A, NTRK1, SYTL3, RPS4Y1, SMYD3, ZNF143, HTRA3, GPNMB, TECTA, LDAH, NUP107, SV2C, C6orf89, ASB9, CASK, TJAP1, MDM2, GTF2I, TMEM217, EXOC2, CAMTA1, HTR2A, SPINK8, RBFOX1, FANK1, LITAF, CAV1, CELSR1, STX17, DAB1, NHEJ1, RNF31, AP1M2, TMEM67, KASH5, ECE2, GET3, EGFR, SERPINB9, SEC62, CCDC60, PRELP, IL26, PTCHD4, TMC2, HS3ST4, MXRA7, METAP2, GSDMA, AKAP13, DMD, PPP1R17, PYM1, SPP2, TERT, KDM2B, ALDH1A2, DNAH8, NOTCH1, ALG14, ROS1, SOX13, AVIL, TACC3, MTRF1, SRRM4, TTLL5, FLT4, CCAR1, ATG4C, AP2A1, ADGRL3, TXNDC11, SFRP5, CRACR2A, EPHB2, RTN3, IFNG, SULT2B1, PCBP2, KRT6A, TMBIM6, SLC1A6, RPL39L, KAT6B, UBE4B, KSR2, KICS2

Column: 12864_2013_Article_5514.nxml--5_partner_gene
Caption: with C-terminal deletion of EGFR, was found in three patients in the TCGA cohort. LANCL**2**  Fusions involving genes that partner in more than one fusionIFNGTJAP1MDM2TACC3KIF5ADTX3ECEL1PPP1R7NUP107RP11-123O10LPAR1RNF31BEND5NTRK1SOX13PRELPRTN3ROS1SYTL3LOC100422737C12orf10PPM1HPSPHP1SEPT14RP11-436 F9RP11-745C15.2GS1-18A18PSPHRP11-310H4EGFRUARSRRM4XRCC6BP1RP11-362 K2.2MARSSLC35E3DSTYKPIK3C2B
Genes (28): SEC61G, HMGA2, MON2, CEP85L, PIK3C2B, NFASC, CTDSP2, TSFM, NUP107, LANCL2, ZNF713, YEATS4, SPRING1, FRS2, FGFR3, ATP23, ADAMTS17, NAA15, GIGYF2, SLC35E3, PLEKHA6, PPM1H, BCAN, EGFR, VOPP1, MRPS17, SLC16A7, ARID1A

Column: 12864_2013_Article_5514.nxml--Genomic_location_1
Genes (28): TJAP1, NUP107, IFNG, DSTYK, PPP1R7, PSPH, SRRM4, PRELP, SYTL3, MDM2, MYG1, SLC35E3, DTX3, BEND5, EGFR, PPM1H, LPAR1, KIF5A, RNF31, ROS1, TACC3, NTRK1, ATP23, RTN3, PIK3C2B, ECEL1, SOX13, SEPTIN14
